Paper: PMC5204102
Source: Rummagene, which extracts columns of genes from supplementary tables. Genes are given as human symbols even where the study used another organism, and not in the table's order.

Column: BMRI2016-3657906.nxml--Target_gene
Caption: better described in the Supplementary Materials section and the primers used are shown in **Table 1**  Sequence of primers used for qRT-PCRVEGFβ-ACTKi67IDOHGFTGF β1RPL34RUNX2ALPOCLGAPDH
Genes (6): GAPDH, HGF, IDO1, RPL34, RUNX2, VEGFA
